Paper: PMC10363129
Gene lists read by software from the paper's tables and supplementary files (Rummagene). Names were converted to human gene symbols, whatever the organism studied; row order is not kept.

Column: 41598_2023_38060_MOESM6_ESM.docx-0-Gene; 41598_2023_38060_MOESM3_ESM.docx-0-Name
Caption: Supplementary Information 6
Genes (20): NDUFV1 MRPS7 MRPS23 MRPS14 ABCE1 MRPL17 MRPS18A NDUFA8 NDUFB5 OXA1L MRPS5 RPS25 RPL27 WDR12 MRPL30 EIF3I MRPL21 SSBP1 RPL19 CYCS

Column: 41598_2023_38060_MOESM2_ESM.docx-0-Unnamed_0; 41598_2023_38060_MOESM2_ESM.docx-0-HR
Caption: Supplementary Information 2
Genes (55): MRPS5 MRPS18A DOT1L GLS OXA1L MRPS7 CYCS PSMB5 AASDHPPT COA6 NDUFB5 COX17 PHF5A RPL19 ATIC NDUFV1 NUBPL RSL1D1 ZNF365 TOP1MT TRIM32 MDH2 SSBP1 WDR12 STK11 NDUFA8 FDX1 SLC7A5 ATP7B EIF3I CDKN2A TSC22D2 PFKP YARS2 ABCE1 SLC25A39 CDC27 SRP54 SHMT2 RRN3 COPZ1 SLC25A51 MRPL30 RUVBL2 MRPS14 MRPS23 TKT RPS25 IMP4 MRPL21 MRPL17 PCBP2 TIMM9 BUD31 RPL27
